Gene lists read by software from the paper's tables and supplementary files (Rummagene). Names were converted to human gene symbols, whatever the organism studied; row order is not kept.

Genes (14): TRAF2 IL1R2 RIPK3 TLR9 IRAK4 TLR4 IRAK1 IKBKB TBK1 TRAF6 TNF TNFAIP3 RIPK1 IL1R1
Column: Table2.xlsx-A_NF-κB_family_members-NF-κB_family_members_and_mediators

Genes (21): TBK1 NFKB2 IL1R2 IRAK1 TLR9 NFKBIA TRAF2 IRAK4 RIPK1 TRAF6 NFKB1 IL1R1 TNFAIP3 IKBKB TNFRSF1A TNF RELA TLR4 REL RIPK3 RELB
Column: Table2.xlsx-A_NF-κB_family_members-Unnamed_3

Genes (27): SLC22A2 IFI27 GRIN1 SLC47A1 OAS2 KCNH2 MAP2 DDC STAT1 MAOB SLC22A1 GRIN2C BDNF DRD2 SLC47A2 CHRNA4 TDP1 IFNAR1 DRD1 CHRNA3 GRIN2B GRIN2D GRIN2A GRIN3A IFI6 JAK1 CHRNA7
Column: Table5.xlsx-A_PubChem_results_-_amantadine-Gene_name

Genes (26): IFI6 GRIN1 SLC22A1 DRD1 CHRNA4 STAT1 GRIN2C DDC MAP2 IFI27 KCNH2 SLC22A2 DRD2 MAOB GRIN3A SLC47A1 TDP1 GRIN2B GRIN2D OAS2 JAK1 GRIN2A IFNAR1 SLC47A2 CHRNA3 CHRNA7
Column: Table5.xlsx-B_PubChem_results_-_exclusion-Gene_name

Genes (6): MAOB JAK1 IFNAR1 KCNH2 STAT1 IFI27
Column: Table5.xlsx-C_Enrichr_results-Genes

Paper: PMC12741108
